Paper: PMC7824834
Gene lists read by software from the paper's tables and supplementary files (Rummagene). Names were converted to human gene symbols, whatever the organism studied; row order is not kept.

Column: diagnostics-11-00073-s001.xlsx-Supplementary_Table_S1-Unnamed_5
Caption: Click here for additional data file
Genes (136): ABCA1, AGTRAP, AKNAD1, ALPL, ANAPC5, AR, ARHGAP36, ARID1A, ASAP2, ASPH, ATAD3C, ATP8A2, B3GLCT, BRINP1, BRME1, C1orf226, CABLES2, CACNA1F, CCR6, CDH11, CHD2, CHL1, CHMP4B, CHST3, CNTROB, COL5A1, COMMD7, COP1, DACH2, DDX5, DIAPH2, DIP2B, DNAH3, DNAJC4, DNM1L, DNPEP, DTNA, ELF3, ELMO3, ENPP3, ENY2, EZH2, FAM110C, FANCC, FLII, GABRB1, GDI2, H4C16, HBG1, HCN4, HDAC4, HOXA9, HOXC4, HSPA12B, HYDIN, IL4I1, ITIH3, KDM6A, L3MBTL3, LAMA4, LRFN4, LRP1B, LRP2, LRRC9, LYNX1, MAGI3, MAPK8IP2, MED12, MGLL, MMP3, MYCBPAP, NEGR1, NEU4, NFYC, NKX2-1, NOL4L, NONO, NYAP1, OGA, OLIG2, OPRM1, PAPSS2, PBX1, PCDH11X, PCDHA1, PCDHB1, PDE11A, PDE8B, PGA5, PIGL, PIK3C2G, PLCE1, PLEKHG4B, POLDIP3, PPCDC, PPEF1, PPP2R2A, PRDM16, PRIM2, PRKD2, PRPF31, PTPRZ1, PZP, RAB20, RBMXL3, REST, REXO1, SARDH, SBK2, SCAF1, SCAF4, SGSM2, SLC37A2, SNW1, SORCS3, SP100, SPACA7, STAU2, SYNE1, TAFA2, TEX14, TFAP2C, TGFBR3L, TMEM63A, TMEM89, TOP2A, TP53, TPP2, TRPC4, TTPAL, TUBA1B, UBE2L6, UMAD1, USP9X, VWA3A, ZIC3
